Gene lists read by software from the paper's tables and supplementary files (Rummagene). Names were converted to human gene symbols, whatever the organism studied; row order is not kept.

Genes (25): BTNL9 CCM2L CEL EFNA1 GFRA1 GRIN1 HES2 ID4 IGFL2 MADCAM1 MEGF6 NKAIN4 NRG3 NYNRIN PALM RASD1 RP1L1 RPS4Y2 RTN4R SYT12 TBL1Y TERT TSPAN8 YPEL1 ZNF69
Column: pnas.2317735121.sapp.pdf-9-HR

Paper: PMC10927528
